Source: Rummagene, which extracts columns of genes from supplementary tables. Genes are given as human symbols even where the study used another organism, and not in the table's order.

Genes (1578): C2CD4B, CALD1, TSPYL5, MYL1, RAI14, GFPT2, INTS13, SPON1, NHERF1, MCHR1, GALNT5, UXT, INPP5D, C2CD2, PIANP, MSX1, PRAMEF2, MTM1, ARAF, MBD6, JDP2, CREB3L2, COL5A3, S100A4, OLFM3, IL27RA, KCNH6, VXN, CRB2, NDUFA1, C17orf58, GPR137C, AKAP6, CFC1, IGSF1, NLGN3, MBD3L2, UPF3B, LOXL3, GABRA2, TAFA2, SYT6, PRPS2, NTNG1, GATA3, SERPINB6, HR, FOXO3, LDHA, NEFL, SORL1, MAP3K7CL, NUCB2, EPB41L2, CCDC152, CMTM8, PORCN, WNT7B, GLMP, RNF212, GAS7, FOXM1, CCDC77, STRAP, COL4A1, VWA3B, FNDC1, CORO1C, NONO, TBC1D2, ACAN, AMY1C, CD109, KCND3, GPR50, SYT13, IL1RAPL2, SMC2, PYROXD1, ST8SIA1, OTX2, SIRAL2, KCTD16, LFNG, TPST2, ADCY9, MLC1, UBQLN2, SLC16A9, UNC93B1, NOL4, BMP5, HTR1E, NDST4, NHSL2, EGF, INHBA, MPO, DBNL, MYO1G, LAMP5, CAV2, PRAMEF15, PXYLP1, COL6A1, ETFRF1, FEZF1, SCUBE1, MGAT5B, FGFR1OP2, OLFML3, CERK, RAP1GAP2, TYMP, LHFPL1, ECE1, ANKRD50, MGST1, GHDC, KLF2, PRMT8, RNF128, SLC36A1, IQCJ, ADCY7, PIWIL2, GNG7, CLSTN3, ENPP2, ZBTB16, CACNA2D1, LAS1L, RGS3, MED12, SMTNL1, MED18, CAV1, CLDN1, PTCH1, PSAT1, NES, PGA4, ETV5, AHNAK2, GOLGA6A, TFAP2B, DIPK2A, NOTCH2, EBP, CPVL, FLRT2, COL26A1, CRYBG3, CHRDL1, GPX3, ASB5, CD24, ODF2, PTPRH, ZNF577, RAB11FIP5, CARD10, PRDM16, RIMKLB, CNTFR, GRHL2, PITX2, VSX2, TNNT3, KRT7, STMN4, TBC1D4, METRN, INSC, FLNC, C2CD5, LEFTY1, SLITRK3, RASL11B, KCNA4, PTPRO, ERGIC2, GALNT14, PHB2, MYH14, GPR139, IFI44L, DISC1, TMEM47, ALDH1A1, PAX2, TBX3, LMX1B, ADAM33, BORCS5, NXPH1, SPRY4, IGFBPL1, AMY1A, PLXND1, CAPRIN2, NCAPD2, TAFA5, SCD, CD36, C8orf34, UBE2A, RTL8A, EGLN3, MAP3K1, STAG2, ARHGEF6, ZNF563, FOXP1, EPCAM, HEPACAM2, CD9, CLCN5, FER1L6, CSRP2, MEIS2, ST18, FTSJ1, SPEF1, CYSLTR1, GOLGA6D, WNT8B, PLEKHA5, GPC3, SORCS2, SPATS2L, LAMA3, LHX2, TRIM64, PDE2A, RUBCNL, JAM3, PHYHIP, ASB4, KITLG, CD93, MYL4, TAPBPL, C2orf72, P2RX3, H2AJ, DYNC1I1, RAB9A, GOLGA6B, TTYH1, KCNQ3, MLF2, GNGT1, NRCAM, LYN, COL24A1, TCN2, SLC38A7, RAB31, DPF3, PIK3C2B, SPTSSB, ESRP2, HSPA12A, C1QL4, MPPED2, GCNT2, ULBP3, RGS6, TMPRSS7, ETS1, SCRN1, TEX15, KCNJ5, HAP1, TRIM49D1, AGT, RPL35, RD3, NBEAL2, NTSR1, WNT1, LURAP1, SLITRK2, BCL2L2, RASA3, LRRK2, PLEKHA4, PDZD8, SNRPE, FAM234B, EXOC7, PLA2G4C, TMCC3, PRG4, CEP85L, FOXA2, TNNT2, TMEM51, LGALS3BP, TAFA1, PDX1, RPS6KA3, LATS2, LHX5, CHSY3, TRMT9B, BTG3, KCNV1, CSAG3, ARHGEF17, RASGRF2, SLC38A5, TLE1, TRPM8, MAGI2, MAGEA2, SOX3, SLCO4A1, RBM3, TRIM51, GMPR, PDLIM5, PDE5A, IMPA2, DCHS1, PKD2L1, DPP10, ZNF804A, FERRY3, CHM, OLFML2A, SMC5, PTMS, SCARF2, CFAP52, LBX1, DLG3, PRICKLE3, RNF175, GCNT4, CD7, NECAB2, MAPK14, EDA, SIX1, RASSF8, SMARCA2, ERBB4, SLC18A2, YBX2, BTN3A2, ZNF100, TM9SF4, GAD1, GCK, GREM1, COL15A1, B3GALNT1, ADGRG4, RIPK4, HCRT, RBBP5, MYO15A, SPRN, OTP, FIBIN, PCDHGA1, SLC30A8, CRYM, MARVELD2, SP9, DMRTC1, COX20, CELF4, PTGER3, KLHL12, COL16A1, GAL3ST4, ARL4A, SPSB2, GPM6B, LYNX1, PRAMEF5, ZNF385D, MYO15B, ITIH5, EBF2, MAGEA6, SLC2A14, LCN9, ZAP70, FAM13C, NKAP, LIFR, TRIB2, APBA1, ADIPOR2, PRIMA1, PLCXD3, SLC34A2, HS6ST3, MAGED4, NR2F2, IL1A, HCCS, GREM2, TPPP3, FABP7, PCSK2, GLRA3, NRP2, SLIT3, PALLD, DDX60, MYO16, RESF1, PPP3CA, USP27X, AKAP12, BOK, GRK5, HAS2, MEGF10, COL27A1, ZNF37A, RAB7B, TRIM49C, SLC6A15, PPP1R1A, GRIN3A, IRAG2, TPH1, IDS, ABCD2, PARP11, SOX21, POPDC1, RCAN2, GALM, CD163L1, MXRA5, PRAMEF1, SERPINF1, CHST15, PREX2, MYBPH, TMEM132B, RASGRF1, SLC60A1, TACSTD2, TNFRSF1A, GUCY1A1, RAB25, KLF9, RIMKLA, DERA, TCAF2, ZNF75D, CLUL1, HS3ST3A1, FBN2, ITGA11, PKD1L2, PAX3, IGDCC4, M6PR, LHFPL2, XPNPEP1, GRIN2B, DNAJC15, TESC, NCAN, GPRIN3, SST, SLC39A8, SPAG4, ARHGEF15, EXOC5, GNA14, ALDH9A1, NOX3, SAMD9, STRA6, B4GALT5, ZNF311, WDR13, CD44, CFH, TC2N, RHBDL3, MRPL48, FAM3D, ETFBKMT, ELOVL3, GLCE, SMYD2, ARHGEF19, PARM1, TRPC5, DPEP3, DNAH6, MN1, TRAF3, ZNF132, GALNT7, GPR19, OLIG3, MFAP4, PNCK, TMEM200C, PELI1, PTPRE, RECQL, LMO2, GABRB1, PLCB1, SGCE, PTCHD1, DDC, KCNAB1, SOX14, CAMK2D, SIAH3, A4GALT, EFHC2, ZNF107, CSGALNACT1, KANK1, LRATD1, CDKN1B, ISM1, LOC400499, FRMD3, MRPS35, PDHA1, FAM156A, SLC12A1, ZNF835, CDK6, ELK4, ANKRD29, ZNF384, MANSC1, GLB1L2, TRNP1, LMO4, CDHR3, ROBO3, SEL1L3, MAMDC2, CITED2, DAW1, MBD3L5, ZNF558, CHD4, GRIK3, VASH2, DES, CAT, TIAM1, MINAR1, ART3, TPI1, LOXL1, KCTD12, SLC2A3, CREBL2, SH3KBP1, TRPM3, GABRA3, PRSS56, FZD10, PRR36, KCTD8, PLSCR5, PCSK6, RERG, CD83, TM7SF3, S1PR3, GJA3, TACC1, POFUT1, WHRN, EML5, PREX1, DRD1, SHC3, RXRG, SLC7A3, ONECUT1, DUX4, HPS1, KDM4E, ARHGEF5, COL11A1, KLRD1, LAG3, PTGES, A2M, COL5A2, IGSF11, LAMB1, GLDN, DSC2, TSPAN1, CPNE4, MSL3, TNS1, SLITRK4, ADAMTS5, GDF7, SCGN, EMID1, TBX18, NR3C2, ECHDC2, QNG1, ABCA1, ADD3, CCNG2, RGS10, DEPDC7, SMYD3, SP100, LRRC23, PRAMEF7, CCN4, NR3C1, ELOVL2, NAGK, CCL28, EOLA1, SLC4A2, RIMS4, IRAK1, CES4A, TLX3, UBASH3B, SLAMF9, GPC6, KRAS, CD4, NTN1, POU3F4, NKAIN2, C2CD4A, SLC16A12, OSBPL3, SYT7, MSR1, GARIN5B, PTGDS, KCNQ2, PIGA, DPYD, CECR2, GRID2, IGSF9, AMOT, HEBP1, SV2B, EPHA4, TRIM38, NKD2, CACNA2D4, SLC32A1, COL25A1, CHRNG, NR2E3, HOXC4, GLIPR1, LIN28B, NKX2-4, VLDLR, ZNF646, ZNF449, ILDR2, STK38L, TPBG, NEFM, NOTUM, NKX2-2, C1QL1, SLC15A1, BIRC7, STX4, MRPS21, CLEC2D, EOLA2, ERMN, OPCML, GASK1B, DACH1, RGS9, CXCL5, CDH19, ZMYM3, COL22A1, TRH, EPHA5, PARK7, CCK, SUGCT, RAMP1, PRUNE2, RASSF9, LPL, AEBP2, CELSR2, NXPH4, TLE4, TAF2, GRIA2, ZFHX3, BST2, MRTFB, TMX4, FBLN2, GRN, VCAM1, ZXDB, KCNK9, CEBPZOS, FLT1, MAGOHB, KLF4, TMEM81, PDE10A, MSLN, NHSL1, CUL4B, RUNX1T1, CIMAP1B, EN1, ZC4H2, CABP1, CFAP46, INPP5F, STEEP1, ARHGAP20, PITX3, ACVR1C, ZNF354C, GOLT1B, SLCO1A2, EFNB3, USH1C, BOC, ADAMTS15, GJA1, MXRA8, CDH8, LHX9, DTHD1, SYT2, SLCO4C1, SMYD1, PRDM8, MDK, NUP210, SAMD5, PRDM14, ZC3HAV1L, RASGEF1B, TSPAN13, GOLGA8F, NECTIN1, NEUROG1, STAC2, CBLN2, ERLIN1, SLC25A43, ELK1, PCK1, OTULINL, ST8SIA6, CRTAC1, SNX18, PDK4, PAPPA, SSTR1, MTUS2, LHX1, HSPG2, SMTNL2, MMP13, PCDH11X, GSPT2, NFIX, CASQ1, NKRF, RSPH1, TWIST1, LEMD1, KLHDC8A, BTF3, ITSN2, ZIC5, NID2, TCEAL6, TJP2, ECEL1, MAGEA2B, SPIN2B, CCDC33, KL, KCNJ16, XPO4, NECAP1, DUSP6, SOX6, MED21, RAB3B, ABCB1, SRPX2, NHLH2, MS4A8, HDAC6, MX1, SLC5A7, HTATSF1, BARHL1, SERPINA1, CACNA2D3, BTAF1, USP44, EFCAB5, RAD52, ENO2, SYNPO2, IRS4, LUZP2, SCN9A, LDHB, FGD6, FGD4, CDHR1, F3, GRM2, OGDH, TRAPPC2, COPS7A, ETNK1, ZNF138, RARRES2, RIMS3, HNF4A, CGN, ISLR2, SERTM1, JADE2, ADAMTS17, SLC16A8, BEND4, TLL1, HYAL4, RSU1, KLK10, CHST7, DIO3, SIM2, CYP1B1, GFRA1, AMY2A, USP5, PIK3C2G, ENTREP1, LPAR5, BCAT1, ZFHX4, HOXB2, SLC39A4, WNT10A, TSLP, GPM6A, LONRF3, PEX5, SLC6A5, KCNK5, WNK1, MS4A6A, TTR, TBC1D25, ANKRD65, PDZRN4, LARGE2, SDK1, ALDH1A2, GPR143, ESRP1, SOX5, PAMR1, COL1A2, PRAMEF25, NPL, GABARAPL1, TCF12, ACTG1, GPR173, KIF26A, DCP1B, ARHGAP10, GYPC, RFPL4AL1, MATN2, RHOU, IFFO1, SPOCK2, MAOA, DDX11, TAF1, ID1, TSPYL2, DBX1, GRP, MAOB, ZPLD1, PCDH19, MED14, MAP3K15, DMGDH, PRAF2, MRPL51, CDH23, HTRA1, WDR72, ROBO1, AMY2B, SIAE, AMER2, DGKB, GAS6, AP1S2, SALL4, COL2A1, FUT8, ARAP2, TFAP2A, GFI1, CMAS, ATP10A, ZNF502, BHLHE41, COLGALT2, RNF224, ATP1A2, PRAMEF14, MMP16, UQCRB, PLEKHA6, FAM131C, JMY, SINHCAF, ABCG1, OCA2, GPR12, CDKN1C, DUSP15, TRABD2A, STS, WNT10B, NMI, MAGEE2, CRACR2A, PDGFRB, ZNF667, CTBP2, PTPRK, SEC14L5, IPO8, CHGA, FMOD, MAP7D3, SAMD11, EPHB2, COL6A3, DUSP4, CCND1, LRRC9, GLDC, GPR162, AGBL4, CYBC1, S100A16, RASD2, FOLH1, RSPO2, PNMT, CCKAR, GJB1, WNK2, MFSD6, CLXN, FSTL5, ZXDA, NUAK1, CBS, ADAMTS12, KNDC1, THSD7B, OPN3, TIGAR, BEX5, PTPRU, PRAMEF12, PLCXD1, ZNF44, CTSC, MCTS1, GNB3, PNMA6A, APCDD1L, PLCE1, AMTN, AIF1L, SPIN2A, ADAMTS9, PLPP3, SLC34A3, GALR1, DNAJB13, MALRD1, FGFR3, IRX4, CDC42EP5, GRIK2, ARHGDIB, GARIN1B, GNG11, OTX1, DMRTC1B, RNASEL, TSPAN9, DENND5B, MEGF11, MDM4, LIN28A, PHC2, TSPAN18, AGR2, MXD4, RAB3C, ACTG2, THBD, NPNT, FAM107A, CFAP45, MAGEA3, ADGRG6, PHOX2B, BTC, CATSPERE, NR6A1, PALM3, ZNF501, PPP1R17, REXO2, NPAS2, DSC3, KIAA1217, ADGRB2, EGFLAM, NDNF, GULP1, IFITM2, ZNF441, PDGFRL, FBXL7, RASGRP1, GFRA3, EYA4, COL23A1, COL6A2, FREM2, PPP1R1B, BICD1, ZSCAN4, GAPDH, ST6GALNAC6, ADA2, P3H3, RBPMS2, ITGB8, KCNA6, HRH3, ZNF677, TEAD2, MB, APOD, NXNL2, MMP2, BMAL2, ZNF596, EPHA6, XCL1, TMEM190, LRP1B, ZNF555, YARS2, ITPRID2, PLEKHB1, SEMA3G, ONECUT2, MYOG, TSHZ3, PDGFRA, STK32B, RXYLT1, POSTN, SYT10, KDM6A, MFNG, SERINC2, PTPRG, NR4A2, F13A1, MYL11, BEGAIN, ADAMTS14, GSTT2, PRAMEF26, LRP6, MBTPS2, CHGB, AMN1, SHH, DOCK11, COL3A1, ID2, TULP3, AFMID, VIT, LGI2, FXYD5, USP18, AFDN, VILL, NOP2, CP, CYP26C1, KCNK3, MBD3L3, SNX12, COL17A1, NTRK2, NKX2-5, CHST1, RFPL4A, TTLL12, ZNF717, MLLT3, PPP1R14C, AMER1, MTMR1, YPEL1, PMFBP1, ADAMTS10, TAFA4, HTRA3, B4GALNT3, TRIM64B, GSTT2B, GPC5, FAT4, IQCN, CHN2, COL5A1, NPY1R, ARHGEF35, QRFPR, RGS2, ENOSF1, CDH2, CALB1, PGA3, FGF18, PPP1R13B, ZNF471, ARPP21, GK, GRB10, GSTA1, SLC15A5, FUNDC1, SMIM10L1, DNM1L, NLRP2, WWC1, KLHL13, TSC22D1, DIO2, KIF19, TMEM185A, IQSEC2, RFPL2, SFRP2, FGL1, NCAPG2, ZNF703, HOXB7, COTL1, TSKU, SLC16A7, CCDC22, PTCHD4, PODXL, ANK1, AK5, PHETA2, POU3F2, GABRA4, ACACB, CDH20, PATZ1, FOXB1, FOXJ2, SALL3, SPINK5, PRSS23, WDR44, RGMB, MLXIPL, DNAH2, DYRK4, QKI, BCLAF3, CAVIN2, CDC25B, HMGA2, SMAD3, NECAB1, RGS12, CT55, TRIL, ATP2B1, CXCL6, IRX2, CHST2, GSDMB, ENPP3, TSPEAR, RPS19, LEF1, SLC25A5, TNNI3, CBLN1, ZNF300, MPZ, TOX, CNTN6, LAMA1, CDC20B, CFAP144, HTR2C, FAM43A, GPNMB, DCAF12L1, TCF15, CLEC4A, CARTPT, WBP11, TMEM74, CRISPLD1, SIM1, ATN1, PGGHG, OTOL1, TENM3, HTR1B, HAPLN1, CNTNAP4, TNFRSF9, ZNF57, LMX1A, NUDT10, TRIM43, SALL1, PRAMEF6, IGSF9B, DGKK, LRP8, CFAP47, EDNRA, ADGRG2, TMTC1, TCHH, ZNF440, MACIR, FOXK1, ETNK2, IFI44, BMP2, PLS3, C12orf75, TENT5A, LPCAT2, LRP12, PLSCR1, TPM2, SHROOM4, CDH10, RPS17, COL1A1, FAR2, SYT12, MMGT1, NYNRIN, PCDH10, IL32, WNT5B, LAMC2, CAMKV, CCDC91, TCFL5, CIBAR2, CELF2, PMP22, WNT5A, C1S, DLK1, IRX1, WLS, CLVS1, TRIM49B, OFD1, MAGED1, COBLL1, ABCA4, SLK, RFPL4B, PAQR6, ANO1, HTR2A, TPRG1, LIMS2, EIF1AX, ING4, SLC1A3, SKOR1, DMRTA2, WNT7A, TNFSF11, ZNF516, GALNTL6, TRIM49D2, LRRN2, KDM5A, ZBTB33, ARHGAP25, LSAMP, RAB2A, PTH1R, TRIM29, CCND2, KCNJ12, CYP27A1, LY6E, PPFIBP1, TBC1D1, C12orf57, KCNA3, PAG1, PROCR, NDUFB11, ZNF77, TMEM255A, LRRC61, B4GALT1, TDRP, ST6GAL2, TAB3, QPRT, CHCHD2, IGBP1, HDAC9, CRH, ZDHHC14, CAPN6, RTL9, EHHADH, PHC1, TMEM200A, ALPL, SLC8B1, NRXN3, NPTX2, HS3ST2, DOCK9, BTG2, SERPINA5, ACTA1, HKDC1, SPIN3, RHOH, BLCAP, HES5, CRYBG2, ST8SIA2, FHL1, PHKA1, STK32A, CDK18, SLC45A3, UGT2B4, UTRN, AP5M1, SEMA5B, ASCL1, KLHL42, ZNF528, DUSP16, SLCO1B1, GABRB2, RAG1, MYH3, DNAAF1, PROS1, HECW2, NTS, INPPL1, ZBTB38, NWD2, TAGLN2, NOS1, PAX7, MUC5AC, MAGEL2, ADA, TMEM144, ZNF737, PEX5L, GPR153, MYCN, DTNA, TLX1, RTL8C, SLC9A6, LRP2, SLC7A1, ZNF273, DPPA4, MOSPD2, YBX3, CMYA5, CACNG7, TCIM, MPPED1, CFP, TCEAL2, CRYGD, EPS8, RNPC3, CYP39A1, MLPH, FOXO4, KHDRBS2, EMP1, SNU13, CHST3, ARMH4, SPOCK3, AMY1B, STAT1, IFIH1, TMEFF2, PDLIM3, GNB4, NKD1, ZFP28, S100P, RGS20, DCDC2, ITFG2, ZNF562, BCAS1, SIX2, TDRD9, SYTL4, APP, CFC1B, KCNS3, LDOC1, ANO4, CTSF, LITAF, DMRTA1, RUNX1, SLC7A2, PMEL, MSN, EFNB1, C4A, MGLL, NEUROG2, HEPH, SLIT1, OAF, ST8SIA5, PDE1C, RNF5, MYO1B, CORIN, STPG2, SLC13A4, LIPG, ENC1, SPOCK1, CFAP96, PDE4B, VWA5B2, C4B, SERPINI1, PTPRZ1, TCERG1L, GOLGA8G, AMIGO2, GPR85, SERGEF, RGS4, FOXD2, TRIM71, MLF1, SPATA18, CHAT, KLHL41, TMEM158, TEX26, ENO3, MBD3L4, TNNI2, SH2B3, CD1D, MAGED4B, ST14, NCKAP5, EFEMP1, SCML2, ZFP3, SLC24A2, TRPC4, GRM8, DLX1, GBX2, XIAP, ARAP3, FOXN3, PRAMEF8, RPL39, TMCC2, CRABP1, DSTYK, NUDT11, CRACD, FAM156B, COL4A2, CHL1, COX6B2, COL8A1, VWA3A, MAL, DLX5, PAX5, TEKT1, SLITRK6, MYLK2, SKOR2, SPTB, SP8, NBPF14, EN2, FGFBP3, GAREM2, TRIM49, ASIC4, BARHL2, ADRA1A
Column: mmc3.xlsx-Table_1-Supplemental_Table_2_-_Transcriptomics_gene_lists
Caption: all isogenic PD lines and validated genes via qRT-PCR (Figures 5B, top and S5C; **Table S2**)  Table S2. Transcriptomics gene listsSummarized table of propagated gates, FlowJo Table editor (FlowJo, LLC), FSC-A/SSC-A, and pulse geometry gate FSC-W/SSCH. TH was quantified on a GFP-A/PE-Texas red-A gate

Paper: PMC6962705
